Paper: PMC9932172
Gene lists read by software from the paper's tables and supplementary files (Rummagene). Names were converted to human gene symbols, whatever the organism studied; row order is not kept.

Column: 41598_2023_Article_29777.nxml--Breast_cancer
Caption: Table **1**  The top 10 genes associated with breast cancer, MDS, AML, and CLL based on the analyzed PubMed articlesGeneTP53NOTCH1ATMSF3B1C11orf65BIRC3XPO1BRAFMYD88BTK
Genes (11): ESR1 RB1 BRAF PTEN SF3B1 PIK3CA TP53 MED12 KRAS CDH1 AKT1

Column: 41598_2023_Article_29777.nxml--AML
Caption: Table **1**  The top 10 genes associated with breast cancer, MDS, AML, and CLL based on the analyzed PubMed articlesGeneTP53NOTCH1ATMSF3B1C11orf65BIRC3XPO1BRAFMYD88BTK
Genes (10): TP53 NRAS JAK2 DNMT3A IDH2 IDH1 RUNX1 SF3B1 ASXL1 TET2

Column: 41598_2023_Article_29777.nxml--Unnamed_4
Caption: Table **1**  The top 10 genes associated with breast cancer, MDS, AML, and CLL based on the analyzed PubMed articlesGeneTP53NOTCH1ATMSF3B1C11orf65BIRC3XPO1BRAFMYD88BTK
Genes (11): DNMT3A RUNX1 IDH1 CEBPA IDH2 KIT JAK2 SF3B1 NPM1 FLT3 NRAS

Column: 41598_2023_Article_29777.nxml--Unnamed_6
Caption: Table **1**  The top 10 genes associated with breast cancer, MDS, AML, and CLL based on the analyzed PubMed articlesGeneTP53NOTCH1ATMSF3B1C11orf65BIRC3XPO1BRAFMYD88BTK
Genes (10): C11orf65 NOTCH1 ATM BIRC3 BTK TP53 MYD88 SF3B1 BRAF XPO1
